Paper: PMC12256040
Source: Rummagene, which extracts columns of genes from supplementary tables. Genes are given as human symbols even where the study used another organism, and not in the table's order.

Column: peerj-13-19675-s002.xlsx-Sheet1-Gene
Genes (249): MYD88, SNTB1, MBTPS1, TSHZ1, IL12B, ZC3H12A, ARL4D, ELAVL1, CA11, TRPM7, CLDN4, SDC4, CHUK, USP5, MYH7, CCDC9, BTG2, PTX3, IRF1, ACOD1, NSMF, TF, BID, LARS2, SPP1, CCL19, SPON1, ZDHHC7, HSPB8, PIGT, CEBPB, CLDN1, BPGM, PTGS2, CXCL3, STK40, SLC4A7, NDUFC1, IL37, PTPN7, TOMM40, MMP3, TBX21, REL, PIK3R1, BMP2, MAP3K7, FAM110A, IKBKB, KLF2, LONP2, PLCG1, TIMP3, MAPK3, DES, KCNH2, HCAR2, TNFRSF1A, IL9, JUN, TACR1, BSG, MMP9, STMN1, NFKB2, SYT10, TP53, MAPK9, HDAC3, FBXW7, IRF6, FAM186B, IRAK1, CYCS, ADIPOQ, RPS11, NACA, MAP2K7, ARFGAP1, IL18BP, MMP2, BCL2L1, RUNX2, PWWP3A, ZNF143, FAS, PRM1, SLC12A3, NPPA, TICAM2, PLOD3, RPTOR, CTNNB1, KITLG, IL18R1, CXCL8, IL10, NRN1, CCNB2, NCF1, HPS1, BIRC3, CASP3, COL1A1, TNIP3, CASP8, ZNF444, ULBP2, PYGB, BIN1, TRAF6, GPAT4, ARFGAP2, FUT1, IL13, MEPCE, TGM2, RPS6KB1, NR0B2, TMEM165, ACTA1, PRCC, CD83, SEMA6D, NOS2, ACTA2, CXCL2, FASLG, EPB41, CENPB, PLD1, GSK3B, EEF2, ICAM1, PTPRZ1, NFKBIA, TIMP1, CNTN2, HADH, FN1, PTMS, HSPB1, IL18RAP, CCN4, ITGA2B, KLC1, RUSC1, ZNF219, NFKB1, ARG1, UGGT1, BCL2, KIFC3, PARP1, TRAF1, CETP, ANP32A, IL18, FADD, RND2, PRKCB, CD81, PRKCD, NR1H3, PLA2G7, TNFAIP3, PHF20, CCL2, S1PR4, COL3A1, TNFRSF11B, ITM2C, ADAMTS5, CFLAR, TNFSF11, CLDN3, EPS8, MTCH1, TRPC4AP, STOML1, MMP8, PRKAA1, NPPB, RELA, FOS, CLDN12, LRRFIP1, CCNA2, GRN, PRKCA, TNFAIP2, CD36, RGS16, HMOX1, HDGF, ATF3, IL17RC, ACADS, NFKBIE, ARF6, COL1A2, BAD, ZBTB7A, IFNG, PPP1R13L, LMNB2, ENO1, FOXN3, GRIN2B, CPT1A, HOXD8, NFKBIZ, MAPK1, CDK5R2, NR4A1, DEK, RANGAP1, IL2RA, CLDN15, GATA1, NCF2, BAX, GRM7, ALS2, VEGFA, IMP3, COX17, RFX5, LCK, SOCS3, UCK1, SEMA6C, TMSB4X, CCL20, NOX1, IL1B, PKN1, MMP14, MEF2A, RAE1, IL6, SP1, CXCL16, BAZ1B, NCAPH2, MYH6, CCL1, AARS1, ACACB
